Paper: PMC4264620
Source: Rummagene, which extracts columns of genes from supplementary tables. Genes are given as human symbols even where the study used another organism, and not in the table's order.

Column: v1.xml-Table_3-Gene
Genes (45): ADAM33 ADRA1D AP5S1 ATRN CDC25B CDS2 CHGB CPXM1 DDRGK1 EBF4 FASTKD5 GFRA4 GNRH2 GPCPD1 HSPA12B IDH3B ITPA LZTS3 MAVS MCM8 NOP56 PANK2 PCNA PDYN PRND PRNP PROKR2 PTPRA RASSF2 RNF24 SIGLEC1 SIRPA SLC23A2 SLC4A11 SMOX SNRPB STK35 TGM3 TGM6 TMC2 TMEM239 TRMT6 UBOX5 VPS16 ZNF343
